Source: Rummagene, which extracts columns of genes from supplementary tables. Genes are given as human symbols even where the study used another organism, and not in the table's order.

Genes (21): BTLA CD27 CD28 CD80 CTLA4 IDO1 IL10 IL13 IL17A IL18 IL1B IL2 IL22 IL27 IL4 IL5 IL6 IL9 TNFRSF14 TNFRSF18 TNFRSF9
Column: BMRI2019-3939720.nxml--Unnamed_0
Caption: results showed that 24 out of 32 plasma proteins and cytokines had statistical significance (**Table 2**)  Changes in soluble checkpoint proteins and plasma cytokines before and after IMRT in NPCBTLAGITRHVEMIDOLAG-3sPD-1sPD-L1sPD-L2TIM-3CD28CD80CD137CD27CD152IFN-γIL-12p70IL-13IL-1βIL-2IL-4IL-5IL-6TNF-αGM-CSFIL-18IL-10IL-17AIL-21IL-22IL-23IL-27IL-9

Paper: PMC6525834
